Gene lists read by software from the paper's tables and supplementary files (Rummagene). Names were converted to human gene symbols, whatever the organism studied; row order is not kept.

Genes (15): ABCB4, CDK6, CLU, EGR1, ITPKA, ITPKC, MAPK1, MAPK14, MAPK8, POU4F2, PPARG, RPS6KA1, RXRB, SPI1, UBP1
Column: ECAM2013-595924.pdf-18-Name_1

Paper: PMC3855943
